Paper: PMC11167932
Source: Rummagene, which extracts columns of genes from supplementary tables. Genes are given as human symbols even where the study used another organism, and not in the table's order.

Column: 13058_2024_1855_MOESM3_ESM.xlsx-essential_gene_sig-Unnamed_1
Genes (263): AAMP AARS1 ACO2 AHCY ALDOA ALG1 AP2S1 ATP1A1 ATP2A2 ATP5F1A ATP5F1B ATP5F1C ATP5F1D ATP5ME ATP5MF ATP5MG ATP5PB ATP6AP1 ATP6AP2 ATP6V0B ATP6V0C ATP6V0D1 ATP6V1F ATP6V1H BANF1 BUD23 C1QBP CCDC86 CCT5 CCT7 CDC123 CDIPT CHCHD1 CHCHD2 CHMP2A CIAO1 CIAO2B CNIH4 COASY COPE COPG1 COPS3 COPS6 COPZ1 COX17 COX5A COX5B COX6A1 COX6B1 COX7B COX7C CSNK2B CYC1 CYCS DAD1 DCTN3 DDB1 DDOST DDX41 DEXI DHPS DNAJA3 DSN1 DTYMK DYNLL1 EAF1 EIF1 EIF3I EIF4G1 EIF5 EIF5A EIF6 ELOB ELOC EMC3 EMC7 ERBB2 ERBB3 EXOSC4 FARSA FDPS FIS1 GAPDH GET3 GFER GFM1 GGT1 GINS2 GLE1 GLRX5 GPKOW GRPEL1 GUK1 H2AC16 H2BC11 HAMP HMGCR HSD17B10 HSP90B1 HSPA5 HSPA9 HSPD1 HSPE1 HYOU1 IMP4 INHBE INTS5 IPO13 KEAP1 KRT18 LAMTOR2 LONP1 LSM4 MBTPS2 MCRS1 MED29 MED8 MFN2 MOCS3 MRPL10 MRPL12 MRPL17 MRPL34 MRPL38 MRPL39 MRPL41 MRPL53 MRPL57 MRPS11 MRPS18A MRPS23 MRPS34 MST1 MT1E MTHFD1 MVD MVK NAPA NCBP2 NDUFA11 NDUFA6 NDUFA8 NDUFAB1 NDUFB10 NDUFB3 NDUFB4 NDUFB9 NDUFC2 NDUFS5 NDUFS8 NELFE NFS1 NOP10 NSMCE1 NUS1 OGDH PAM16 PCBP1 PDRG1 PELO PES1 PGAM1 PGD PGK1 PHB1 PMPCA POLR2E POLR2I POLR2L POLR3K POP7 PPP1CA PPP2R1A PPP4C PREB PRELID1 PRPF31 PRPF4 PRPF6 PSMA2 PSMA3 PSMA5 PSMA6 PSMB1 PSMB3 PSMB4 PSMB5 PSMB6 PSMB7 PSMC3 PSMC4 PSMD13 PSMD2 PSMD3 PSMD4 PSMD7 PSMD8 PTPA PUF60 RAB1B RAE1 RANGAP1 RFK ROMO1 RPA3 RPN1 RPN2 RPS2 RRP7A RTCB RUVBL2 SAMM50 SCAP SCD SDHB SEC61A1 SF3B5 SLC25A3 SLC35B1 SLC39A7 SLC3A2 SLC7A5 SNF8 SNRNP25 SNRPC SNU13 SOD1 SOWAHC SPCS2 SRP14 SRPRA SRPRB SUPT4H1 SURF6 SYVN1 TBCB TBCC TFRC THAP11 THOC3 TIMM10 TIMM8A TKT TMED10 TMED2 TMEM258 TOR2A TUBB4B TXN UBE2M UBL5 UQCRC1 UQCRFS1 URM1 USP5 VCP VPS25 VPS33A WDR5 WDR74 WDR77 WDR83 YRDC

Column: 13058_2024_1855_MOESM4_ESM.xlsx-wikiPath_with_Genes_essential-Symbol
Genes (89): ACO2 ALDOA ATP5F1A ATP5F1B ATP5F1C ATP5F1D ATP5ME ATP5MF ATP5MG ATP5PB ATP6AP1 ATP6AP2 COPS3 COPS6 COX17 COX5A COX5B COX6A1 COX6B1 COX7B COX7C CYC1 CYCS DYNLL1 EIF1 EIF3I EIF4G1 EIF5 EIF5A EIF6 ELOB ELOC ERBB2 ERBB3 EXOSC4 FDPS GAPDH HAMP HMGCR HSPA5 HSPA9 LSM4 MBTPS2 MVD MVK NDUFA11 NDUFA6 NDUFA8 NDUFAB1 NDUFB10 NDUFB3 NDUFB4 NDUFB9 NDUFC2 NDUFS5 NDUFS8 OGDH PGAM1 PGD PGK1 PSMA2 PSMA3 PSMA5 PSMA6 PSMB1 PSMB3 PSMB4 PSMB5 PSMB6 PSMB7 PSMC3 PSMC4 PSMD13 PSMD2 PSMD3 PSMD4 PSMD7 PSMD8 RPN1 RPN2 SCAP SCD SDHB TFRC TKT TUBB4B UQCRC1 UQCRFS1 YRDC

Column: 13058_2024_1855_MOESM4_ESM.xlsx-wikiPat_with_Genes_nonessential-Symbol
Genes (394): A2M ABAT ABCB11 ABCB4 ABCC2 ABCC6 ABCG2 ABCG5 ABCG8 ABHD2 ACAA1 ACAA2 ACADL ACADM ACADS ACAT1 ACMSD ACOX2 ACSL1 ACSL5 ACSM3 ACSS2 ACY1 ADH1A ADH4 ADH6 AFMID AGPAT1 AGPAT2 AGPAT3 AGT AGXT AGXT2 AKR1A1 AKR1B10 AKR1C4 AKR1D1 AKR7A3 ALAS1 ALB ALDH1L1 ALDH2 ALDH3A2 ALDH9A1 ALDOB ALDOC AMFR AOX1 APCS APOA1 APOA2 APOA4 APOA5 APOB APOC1 APOC2 APOC3 APOE ARG1 ARSD ARSL ASL ASS1 BAAT BCHE BDH1 BHMT BHMT2 BLVRB C1QA C1QB C1QC C2 C4BPA C5 C6 C7 C8A C8B C8G C9 CALR CAT CBR1 CDA CDO1 CES1 CES2 CES3 CES5A CETP CFH CFHR1 CFI CHST13 CLEC4M CLU COMT COX8A CP CPB2 CPN1 CPS1 CPT1A CPT2 CRAT CRP CTH CYB5A CYB5R1 CYB5R3 CYP1A1 CYP1A2 CYP27A1 CYP2A6 CYP2A7 CYP2B6 CYP2C18 CYP2C19 CYP2C8 CYP2C9 CYP2D6 CYP2E1 CYP2J2 CYP3A4 CYP3A43 CYP3A5 CYP3A7 CYP4A11 CYP4A22 CYP4F11 CYP4F12 CYP4F2 CYP4F3 CYP4V2 CYP51A1 CYP8B1 DAG1 DBH DBI DDC DGAT1 DHCR24 DHCR7 DHRS3 DHRS4 DIO1 DMGDH DPYS ECH1 ECHDC3 ECHS1 ECI1 EHHADH ENO3 EPB41L4B EPHA3 EPHX1 EPHX2 ETFA F10 F12 F13B F2 F5 F7 F9 FABP1 FADS1 FADS2 FAH FBP1 FCGR3A FCN2 FGA FGB FGF21 FGG FH FLT1 FMO3 FMO5 FOLH1 FPR1 FTCD FURIN G6PC1 G6PD GAMT GATM GGH GK GLB1 GLS2 GLUD1 GLYAT GLYATL1 GM2A GNMT GOT1 GPT GPT2 GPX2 GSR GSS GSTA3 GSTA4 GSTO1 GSTZ1 HAAO HADH HADHA HADHB HAL HGF HIBADH HK2 HMGCL HMGCS2 HMOX1 HSD11B1 IDH1 IDH2 IDH3G IGFBP1 INMT INSIG1 IP6K3 IVD KDR KLKB1 KMO KNG1 LDHD LDLR LIPA LIPC LPCAT3 MAPK13 MAPK3 MASP1 MASP2 MAT1A MBL2 MDH1 MDH2 MGST1 MGST2 MMUT MOGAT2 MOGAT3 MPC1 MPC2 MPST MSMO1 MSRB1 MT1F MTHFS MTTP NAGS NAT2 NAT8 NDST1 NECTIN2 NOS2 NPC1L1 NR0B2 NR1H4 NR1I2 NR1I3 NSDHL OTC P4HA2 PAH PAPSS2 PCBD1 PCK1 PCK2 PCSK9 PCYT2 PECR PEMT PGM1 PHGDH PKLR PLG PNPO PON1 PON3 POR PPARA PPARGC1A PRDX2 PRDX3 PRDX4 PRDX5 PRDX6 PRKAB2 PROC PROS1 PRRG4 PSAT1 PTGR1 PYCR2 QPRT RAPGEF5 RBP4 RDH12 RETSAT RXRA SAA4 SAR1B SARDH SAT2 SC5D SCAMP2 SCARB1 SCTR SDSL SELENBP1 SELENOK SELENOP SELENOS SELENOT SELENOW SERPINA1 SERPINA5 SERPINC1 SERPIND1 SERPINF2 SHMT1 SHMT2 SLC10A1 SLC22A7 SLC25A15 SLC25A20 SLC27A2 SLC27A4 SLC27A5 SLC29A1 SLC2A2 SLC2A8 SLC30A10 SLC39A1 SLC39A11 SLC39A14 SLC39A3 SLC39A5 SLC39A9 SLC51A SLC5A9 SLC6A1 SLC6A13 SLC6A9 SLCO1B1 SORD SREBF2 SRXN1 STOM STS SUCLG1 SUCLG2 SULT1A1 SULT1A2 SULT1B1 SULT1E1 SULT2A1 SYN1 TALDO1 TAT TDO2 TF TFPI TH TIMP1 TNFRSF11B TXNRD2 TYRP1 UCK1 UGT1A1 UGT1A4 UGT1A5 UGT1A7 UGT1A9 UGT2A1 UGT2A3 UGT2B15 UGT2B17 UGT2B4 UGT2B7 UPB1 UPP2 VSIG4 VTN

Column: 13058_2024_1855_MOESM4_ESM.xlsx-GO_with_Genes_essential_sig-Symbol
Genes (262): AAMP AARS1 ACO2 AHCY ALDOA ALG1 AP2S1 ATP1A1 ATP2A2 ATP5F1A ATP5F1B ATP5F1C ATP5F1D ATP5ME ATP5MF ATP5MG ATP5PB ATP6AP1 ATP6AP2 ATP6V0B ATP6V0C ATP6V0D1 ATP6V1F ATP6V1H BANF1 BUD23 C1QBP CCDC86 CCT5 CCT7 CDC123 CDIPT CHCHD1 CHCHD2 CHMP2A CIAO1 CIAO2B CNIH4 COASY COPE COPG1 COPS3 COPS6 COPZ1 COX17 COX5A COX5B COX6A1 COX6B1 COX7B COX7C CSNK2B CYC1 CYCS DAD1 DCTN3 DDB1 DDOST DDX41 DHPS DNAJA3 DSN1 DTYMK DYNLL1 EAF1 EIF1 EIF3I EIF4G1 EIF5 EIF5A EIF6 ELOB ELOC EMC3 EMC7 ERBB2 ERBB3 EXOSC4 FARSA FDPS FIS1 GAPDH GET3 GFER GFM1 GGT1 GINS2 GLE1 GLRX5 GPKOW GRPEL1 GUK1 H2AC16 H2BC11 H2BC4 HAMP HMGCR HSD17B10 HSP90B1 HSPA5 HSPA9 HSPD1 HSPE1 HYOU1 IMP4 INHBE INTS5 IPO13 KEAP1 KRT18 LAMTOR2 LONP1 LSM4 MBTPS2 MCRS1 MED29 MED8 MFN2 MOCS3 MRPL10 MRPL12 MRPL17 MRPL34 MRPL38 MRPL39 MRPL41 MRPL53 MRPL57 MRPS11 MRPS18A MRPS23 MRPS34 MST1 MT1E MTHFD1 MVD MVK NAPA NCBP2 NDUFA11 NDUFA6 NDUFA8 NDUFAB1 NDUFB10 NDUFB3 NDUFB4 NDUFB9 NDUFC2 NDUFS5 NDUFS8 NELFE NFS1 NOP10 NSMCE1 NUS1 OGDH PAM16 PCBP1 PDRG1 PELO PES1 PGAM1 PGD PGK1 PHB1 PMPCA POLR2E POLR2I POLR2L POLR3K POP7 PPP1CA PPP2R1A PPP4C PREB PRELID1 PRPF31 PRPF4 PRPF6 PSMA2 PSMA3 PSMA5 PSMA6 PSMB1 PSMB3 PSMB4 PSMB5 PSMB6 PSMB7 PSMC3 PSMC4 PSMD13 PSMD2 PSMD3 PSMD4 PSMD7 PSMD8 PTPA PUF60 RAB1B RAE1 RANGAP1 RFK ROMO1 RPA3 RPN1 RPN2 RPS2 RRP7A RTCB RUVBL2 SAMM50 SCAP SCD SDHB SEC61A1 SF3B5 SLC25A3 SLC35B1 SLC39A7 SLC3A2 SLC7A5 SNF8 SNRNP25 SNRPC SNU13 SOD1 SPCS2 SRP14 SRPRA SRPRB SUPT4H1 SURF6 SYVN1 TBCB TBCC TFRC THAP11 THOC3 TIMM10 TIMM8A TKT TMED10 TMED2 TMEM258 TOR2A TUBB4B TXN UBE2M UBL5 UQCRC1 UQCRFS1 URM1 USP5 VCP VPS25 VPS33A WDR5 WDR74 WDR77 WDR83 YRDC

Column: 13058_2024_1855_MOESM4_ESM.xlsx-GO_with_Genes_nonessential_sig-Symbol
Genes (1531): A1BG A1CF A2M AADAC ABAT ABCB11 ABCB4 ABCB6 ABCC2 ABCC6 ABCD1 ABCG2 ABCG5 ABCG8 ABHD14A ABHD16A ABHD2 ABHD6 ABLIM3 ABTB2 ACAA1 ACAA2 ACADL ACADM ACADS ACAT1 ACAT2 ACKR2 ACKR5 ACMSD ACOT1 ACOT12 ACOT13 ACOT2 ACOT4 ACOT7 ACOX2 ACP2 ACSL1 ACSL5 ACSM2A ACSM3 ACSM5 ACSS2 ACTC1 ACTN4 ACY1 ACY3 ADAMTS17 ADAMTSL2 ADAMTSL3 ADCY5 ADGRG6 ADGRG7 ADH1A ADH4 ADH6 ADI1 ADIPOR1 ADK ADPRS ADRA1A ADRA1B ADSS1 AFM AFMID AGAP1 AGFG2 AGMAT AGMO AGPAT1 AGPAT2 AGPAT3 AGT AGXT AGXT2 AHSA1 AHSG AIG1 AK1 AKR1A1 AKR1B10 AKR1C4 AKR1D1 AKR7A3 AKT2 ALAD ALAS1 ALB ALDH1L1 ALDH2 ALDH3A2 ALDH4A1 ALDH5A1 ALDH6A1 ALDH8A1 ALDH9A1 ALDOB ALDOC ALG12 ALG3 ALKBH7 ALPK2 ALPK3 AMBP AMDHD1 AMFR AMIGO1 AMN ANAPC16 ANG ANGPTL3 ANGPTL6 ANGPTL8 ANKRD54 ANKS1A ANKS4B ANO4 ANO5 ANXA10 ANXA13 ANXA9 AOX1 AP3S2 APCS APEH APH1A APLNR APLP1 APLP2 APMAP APOA1 APOA2 APOA4 APOA5 APOB APOC1 APOC2 APOC3 APOC4 APOE APOF APOH APOM AQP3 AQP9 ARF3 ARF5 ARG1 ARID3C ARL4D ARL6IP1 ARPC1A ARPC5L ARSD ARSL ART4 ARX ASB9 ASGR1 ASGR2 ASL ASPDH ASPG ASS1 ATF5 ATG101 ATG4D ATG9A ATOH8 ATOX1 ATP1B1 ATP2A3 ATP2B2 ATP5IF1 ATP5MC3 ATP5MJ ATP5MK ATP5PF ATP6V0A4 ATP6V0E1 ATP8B1 ATRAID AUP1 AZGP1 B4GAT1 BAAT BAIAP2 BCAM BCAP31 BCHE BCKDHA BCKDK BCL2L10 BDH1 BHMT BHMT2 BKGD BLOC1S1 BLTP2 BLVRB BMP5 BNIP3 BPHL BPNT2 BRCC3 BRI3BP BSCL2 BSG BST2 BTD C12orf57 C1GALT1C1 C1QA C1QB C1QC C1QTNF2 C1orf115 C2 C4BPA C4BPB C5 C6 C7 C8A C8B C8G C9 CA14 CA5A CACFD1 CACNA1H CACNA2D2 CALCRL CALM1 CALR CAMK1G CAMKK2 CANT1 CAPN1 CAPN12 CAPN5 CAPNS1 CARHSP1 CASTOR1 CAT CBR1 CCBE1 CCDC124 CCDC3 CCDC68 CCL11 CCL16 CD14 CD151 CD164 CD302 CD5L CD63 CD81 CD82 CD9 CDA CDC42BPB CDC50A CDH1 CDH19 CDH2 CDHR2 CDHR5 CDK5 CDO1 CDS2 CEACAM19 CEACAM6 CEBPA CELF1 CENPV CERS6 CES1 CES2 CES3 CES5A CETP CFAP221 CFH CFHR1 CFHR3 CFHR5 CFI CFTR CGNL1 CHCHD10 CHID1 CHP1 CHRNA4 CHST13 CIB1 CIDEB CISD2 CISD3 CLDN1 CLDN10 CLDN14 CLDN2 CLDN3 CLDN7 CLEC14A CLEC1B CLEC4G CLEC4M CLGN CLIC1 CLMN CLPP CLPTM1 CLPTM1L CLRN3 CLTRN CLU CMBL CMKLR1 CMTM6 CNBP CNDP1 CNDP2 CNFN CNIH1 CNNM2 CNPY3 COL4A1 COL4A2 COL4A4 COLEC10 COLEC11 COMT COMTD1 COQ9 CORO1B CORO2A COX14 COX16 COX19 COX7A2 COX7A2L COX8A CP CPB2 CPD CPN1 CPN2 CPS1 CPT1A CPT2 CPTP CRAT CRB3 CREB3L3 CREG1 CRELD1 CRHBP CRIP2 CRLF1 CRP CRYL1 CTH CTNNA3 CTSA CTSC CTSD CTSH CTSL CTSV CUTA CUX1 CUX2 CXADR CXCL16 CXCL17 CXCL6 CYB5A CYB5R1 CYB5R3 CYP1A1 CYP1A2 CYP27A1 CYP2A6 CYP2A7 CYP2B6 CYP2C18 CYP2C19 CYP2C8 CYP2C9 CYP2D6 CYP2E1 CYP2J2 CYP3A4 CYP3A43 CYP3A5 CYP3A7 CYP4A11 CYP4A22 CYP4F11 CYP4F12 CYP4F2 CYP4F3 CYP4V2 CYP51A1 CYP8B1 DAG1 DAO DBH DBI DBT DCAF11 DCTPP1 DCXR DDC DEFB1 DEGS1 DEGS2 DERA DERL1 DES DGAT1 DGCR2 DHCR24 DHCR7 DHRS13 DHRS3 DHRS4 DHRS7 DHRS7B DHTKD1 DIAPH1 DIO1 DMAC2 DMGDH DMRTA1 DNAJB2 DNAJC5 DNASE1L3 DNASE2 DNPH1 DOK4 DOLPP1 DPP10 DPYS DTX4 DUSP3 DYNLL2 DYSF EBP EBPL ECE1 ECH1 ECHDC3 ECHS1 ECI1 ECI2 EDEM2 EDF1 EDNRB EFCC1 EFNA1 EGFL7 EHHADH EIF3K ELOVL1 ELOVL6 EMC6 EMP2 ENAM ENG ENO3 ENPEP ENPP4 ENPP7 EPAS1 EPB41L4B EPB41L5 EPHA1 EPHA3 EPHX1 EPHX2 EPN3 ERAL1 ERCC4 ERG28 ERGIC1 ERGIC3 ERLIN1 ERLIN2 ERO1A ERP29 ERP44 ESAM ETFA ETFB ETFDH ETHE1 ETNPPL ETV2 EXOC3L1 EXOC3L4 F10 F11 F11R F12 F13B F2 F5 F7 F9 FA2H FABP1 FADS1 FADS2 FAH FAHD1 FAM151A FAM174B FAM234A FAM3A FBP1 FBXO21 FBXO9 FBXW5 FCER1G FCGR3A FCN2 FCN3 FETUB FGA FGB FGF21 FGFR3 FGG FGL1 FH FIBP FKBP2 FLOT1 FLT1 FLT4 FLVCR2 FMC1 FMO3 FMO5 FN3KRP FNDC4 FNDC5 FOLH1 FOXA2 FOXA3 FOXF1 FOXRED2 FOXS1 FPR1 FSTL3 FSTL4 FTCD FUCA1 FUNDC2 FUOM FURIN FUT1 FUT3 FXYD1 FXYD3 FZD5 G6PC1 G6PD GADD45GIP1 GALE GALK1 GAMT GANAB GAS2 GATA4 GATA6 GATM GBP7 GC GCAT GCGR GCHFR GCKR GDA GDF2 GDF7 GDPGP1 GET4 GFM2 GFUS GGCX GGH GHITM GJB1 GK GLB1 GLDC GLP2R GLS2 GLT1D1 GLTP GLTPD2 GLUD1 GLUD2 GLYAT GLYATL1 GLYR1 GM2A GMNC GNA11 GNA14 GNAI1 GNAO1 GNB2 GNE GNMT GNPTG GNS GOLT1A GON7 GOT1 GPAA1 GPBAR1 GPLD1 GPR107 GPR108 GPR143 GPRC5C GPT GPT2 GPX2 GRAMD4 GRHPR GRINA GRN GSR GSS GSTA3 GSTA4 GSTO1 GSTZ1 GUSB GYS2 H3C10 H3C3 H3C4 H4C13 H4C2 H4C3 H4C5 H4C8 HAAO HABP2 HACD2 HACD3 HACL2 HADH HADHA HADHB HAGH HAL HAO1 HAO2 HCCS HDHD5 HEBP1 HECW2 HEXIM2 HEYL HGD HGF HGFAC HHEX HHIP HIBADH HID1 HIGD1A HINT1 HINT2 HJV HK2 HKDC1 HM13 HMGCL HMGCS2 HMOX1 HNF1A HNF1B HNF4A HOGA1 HOMER2 HOPX HPD HPN HPR HPSE HPX HRG HSD11B1 HSD17B13 HSD17B2 HSD17B4 HSD17B6 HSD17B8 HSDL2 HTATIP2 HYAL1 HYAL2 ICMT IDH1 IDH2 IDH3G IDNK IGF2BP2 IGF2R IGFALS IGFBP1 IGFBP2 IGFBP7 IGSF8 IL17RC IL1RAP IL1RN IL27 IL36RN IL6R ILRUN INHBC INMT INPP5A INSIG1 IP6K3 IQSEC1 ISLR2 ISOC1 ISOC2 ITFG1 ITGA1 ITGA9 ITIH1 ITIH2 ITIH3 ITIH4 ITM2C IVD IYD JAGN1 JMJD8 JTB JUP KASH5 KAZALD1 KBTBD7 KCND3 KCNN2 KCTD2 KDELR1 KDELR2 KDR KHK KIAA1191 KIF1C KIF21A KLF15 KLHDC10 KLHL4 KLKB1 KMO KNG1 KPNA6 L2HGDH L3MBTL2 LACTB2 LAGE3 LAMC3 LAMP1 LAMP2 LANCL1 LAPTM4B LBP LCLAT1 LDHD LDLR LEAP2 LECT2 LGALS4 LGSN LHPP LHX2 LIME1 LIN7B LINGO1 LIPA LIPC LIPG LIPH LIPT2 LMAN1 LMAN2 LMBRD1 LMTK2 LPA LPCAT1 LPCAT3 LRFN1 LRG1 LRPAP1 LRRC26 LRRC55 LSR LTBP1 LY6E LYPD2 LYPD3 LYRM2 MAF1 MAGED1 MAGT1 MANEAL MANF MAP2K1 MAPK13 MAPK3 MARCO MARVELD2 MASP1 MASP2 MAT1A MB MBL2 MCCC2 MCEMP1 MCFD2 MCOLN1 MCTS1 MDH1 MDH2 MEA1 METTL25B MFSD2A MGAT4B MGMT MGST1 MGST2 MIA2 MID1IP1 MINPP1 MKNK2 MLEC MLIP MLXIPL MMEL1 MMP15 MMUT MOGAT2 MOGAT3 MPC1 MPC2 MPDU1 MPI MPPED1 MPST MRPL2 MRPL58 MRPS15 MSMO1 MSRB1 MSRB2 MT1F MTCH2 MTFP1 MTHFS MTSS1 MTTP MTX1 MUL1 MYCBP MYCN MYDGF MYL12B MYOM1 MYRF MYRIP NAA38 NACC2 NADK2 NAGA NAGS NAIF1 NANS NAPRT NAT2 NAT8 NAXE NBR1 NCLN NCSTN NDFIP1 NDFIP2 NDST1 NDUFA12 NDUFA7 NDUFA9 NDUFB1 NDUFS6 NDUFV2 NECTIN2 NEU1 NEU4 NGEF NHERF2 NHSL1 NIBAN2 NIPAL1 NIPAL3 NIPSNAP1 NIPSNAP3A NOMO2 NOS2 NOSIP NOTUM NPC1L1 NPTX1 NPTXR NR0B2 NR1H2 NR1H4 NR1I2 NR1I3 NRG3 NRM NSDHL NT5DC1 NTHL1 NUCB1 NUDT12 NUDT16L1 NUDT7 NUDT8 NXPH1 OCEL1 OCIAD2 OCLN OCRL OGDHL OGFOD3 OIT3 ONECUT1 ONECUT2 ORAI3 ORM1 ORM2 ORMDL2 ORMDL3 OS9 OSGIN1 OSTF1 OTC P3H2 P4HA1 P4HA2 P4HB PACSIN2 PACSIN3 PAFAH2 PAG1 PAH PAIP2B PANK1 PAPSS2 PAQR9 PARD6A PARK7 PBLD PCBD1 PCCB PCDH1 PCDH12 PCDH17 PCDH20 PCK1 PCK2 PCMT1 PCSK9 PCTP PCYOX1 PCYT2 PDIA3 PDIA4 PDIA5 PDIA6 PDK2 PDXDC1 PDZD11 PECR PEDS1 PEF1 PEMT PEPD PERP PET100 PEX11A PGCKA1 PGLYRP2 PGM1 PGRMC1 PHF8 PHGDH PHYH PIGS PIGT PIGU PIK3AP1 PINK1 PIPOX PIR PKHD1 PKLR PKNOX2 PLA2G12B PLA2G2A PLA2G4D PLA2G4F PLBD2 PLEK2 PLEKHB2 PLG PLOD1 PLPBP PLPP6 PLS1 PMM1 PNKD PNPLA3 PNPLA4 PNPO POF1B POFUT1 POLD4 POMGNT1 PON1 PON3 POR POU6F2 PPARA PPARGC1A PPBP PPFIA3 PPFIBP2 PPIB PPIF PPP1R14A PPP2R1B PPT1 PRAP1 PRCP PRDX2 PRDX3 PRDX4 PRDX5 PRDX6 PRKAB2 PRKCSH PRKCZ PROC PRODH2 PROS1 PROZ PRRG2 PRRG4 PRSS8 PRXL2A PSAT1 PSENEN PTDSS2 PTGR1 PTGS1 PTK6 PTOV1 PTPN3 PTPRF PVR PXMP2 PXMP4 PYCR2 PZP QPRT QSOX1 QSOX2 RAB11FIP4 RAB15 RAB17 RAB3D RAB5IF RAB8A RABAC1 RABEPK RABL3 RAMP1 RAP1GAP RAP1GAP2 RAPGEF5 RASGEF1B RBKS RBM47 RBP4 RBP5 RCOR2 RDH11 RDH12 RDH16 REEP1 REEP5 REEP6 RER1 RETREG2 RETREG3 RETSAT RFFL RGN RGS7BP RHOD RIDA RIMS3 RMDN3 RNASE4 RNF114 RNF123 RNF128 RNF167 RNF181 RNF208 RNF26 RORC RPP25 RPS6KB2 RTN3 RTN4R RTP3 RXFP1 RXRA S1PR5 SAA4 SAC3D1 SACK1G SAR1B SARAF SARDH SAT2 SC5D SCAMP2 SCAMP3 SCAMP4 SCARB1 SCARB2 SCTR SDC4 SDCBP2 SDF2 SDF2L1 SDSL SEC11C SEC14L4 SEL1L SELENBP1 SELENOK SELENOP SELENOS SELENOT SELENOW SEMA4G SERINC1 SERINC3 SERINC5 SERPINA1 SERPINA10 SERPINA11 SERPINA4 SERPINA5 SERPINA6 SERPINA7 SERPINC1 SERPIND1 SERPINF2 SFXN1 SGCA SGK2 SGTA SH2D4A SH3BP5L SHARPIN SHBG SHH SHISA3 SHMT1 SHMT2 SIAE SIGLEC10 SIGLEC7 SIGLEC8 SIGMAR1 SIL1 SIRT2 SIVA1 SIX1 SIX2 SLC10A1 SLC13A3 SLC13A5 SLC15A1 SLC16A11 SLC16A13 SLC16A2 SLC17A1 SLC17A2 SLC17A3 SLC17A4 SLC1A2 SLC1A7 SLC22A1 SLC22A10 SLC22A13 SLC22A25 SLC22A3 SLC22A7 SLC22A9 SLC23A1 SLC25A11 SLC25A15 SLC25A18 SLC25A20 SLC25A23 SLC25A39 SLC25A4 SLC25A42 SLC25A47 SLC26A1 SLC27A2 SLC27A4 SLC27A5 SLC28A1 SLC29A1 SLC2A2 SLC2A8 SLC30A10 SLC31A1 SLC35A2 SLC35C1 SLC35D1 SLC35H1 SLC38A4 SLC39A1 SLC39A11 SLC39A14 SLC39A3 SLC39A5 SLC39A9 SLC3A1 SLC41A3 SLC47A1 SLC49A4 SLC4A4 SLC50A1 SLC51A SLC5A9 SLC61A1 SLC66A2 SLC67A1 SLC67A2 SLC6A1 SLC6A12 SLC6A13 SLC6A9 SLC7A9 SLCO1B1 SLCO1B3 SLCO4C1 SLIRP SLPI SMARCD2 SMIM14 SMIM20 SMOC1 SMPD1 SMPD3 SMPX SNTA1 SNTB1 SNX12 SNX8 SORD SORL1 SORT1 SOX6 SP6 SPCS1 SPINK1 SPINT2 SPP2 SPPL2A SPR SPTBN1 SPTSSA SRD5A3 SREBF2 SRPK3 SRXN1 SSR3 SSR4 ST3GAL1 ST6GAL1 STAB2 STARD10 STBD1 STIM1 STIP1 STK40 STOM STOML1 STOML2 STS STT3A STXBP6 SUCLG1 SUCLG2 SULT1A1 SULT1A2 SULT1B1 SULT1E1 SULT2A1 SURF1 SURF4 SWSAP1 SYN1 SYNGR1 SYNGR2 SYNPO SYPL1 SYPL2 SYT17 TALDO1 TAT TBC1D13 TBL1X TBL2 TBX20 TBXA2R TCAF1 TCEA2 TCEA3 TCF21 TCTA TDO2 TECR TEX261 TEX264 TF TFPI TFR2 TGFBI TGM2 TGM3 TGOLN2 TH THAP4 THEM6 TIMD4 TIMM17B TIMM8B TIMP1 TJP2 TKFC TLCD1 TLCD4 TLE1 TM2D3 TM4SF4 TM4SF5 TM6SF2 TM7SF2 TM7SF3 TM9SF1 TM9SF2 TM9SF4 TMBIM1 TMBIM4 TMBIM6 TMED1 TMED3 TMED4 TMED7 TMED9 TMEM106B TMEM127 TMEM132E TMEM134 TMEM147 TMEM14A TMEM161A TMEM176B TMEM177 TMEM179B TMEM192 TMEM208 TMEM214 TMEM242 TMEM25 TMEM250 TMEM256 TMEM33 TMEM38A TMEM38B TMEM45B TMEM50A TMEM53 TMEM59 TMEM63B TMEM9 TMIGD3 TMOD1 TMPRSS2 TMPRSS6 TMT1A TMT1B TNFAIP1 TNFRSF10D TNFRSF11B TNNT1 TNS3 TOLLIP TOM1L2 TOMM34 TOR1A TOR1B TP53INP2 TPP1 TPRG1L TRAP1 TRAPPC6A TRIB3 TRIM15 TRIM25 TRPC5 TRUB2 TSKU TSPAN1 TSPAN13 TSPAN17 TSPAN3 TSPAN8 TSPAN9 TSR3 TST TTC36 TTC38 TTLL6 TTPA TTR TUSC2 TWF2 TXN2 TXNDC12 TXNDC17 TXNRD2 TYRP1 UBAC1 UBL4A UBL7 UCK1 UGT1A1 UGT1A4 UGT1A5 UGT1A7 UGT1A9 UGT2A1 UGT2A3 UGT2B15 UGT2B17 UGT2B4 UGT2B7 UGT3A1 UNC119B UNC45A UNC5CL UNG UPB1 UPP2 UQCC3 UQCR11 UROC1 VASN VAV2 VIL1 VIPR1 VKORC1 VNN1 VRK3 VSIG10 VSIG4 VTN WBP2 WDR72 WDR83OS WNT3 WNT4 WSCD1 WWC1 XK XYLB YIF1A YIF1B YIPF2 YIPF3 ZBTB39 ZBTB42 ZDHHC12 ZDHHC14 ZDHHC16 ZDHHC5 ZFAND2A ZFYVE19 ZG16 ZNF205 ZNF296 ZNF653 ZSWIM7

Column: 13058_2024_1855_MOESM4_ESM.xlsx-Enriched_TFs_essential_sig-Transcription_Factor; 13058_2024_1855_MOESM4_ESM.xlsx-TFs_with_Genes_essential_sig-TF
Genes (133): AFF1 ARID3A ARNT ATF1 ATF2 ATF3 ATF4 ATF7 BACH1 BCLAF1 BHLHE40 CBFA2T2 CBFA2T3 CEBPB CREB1 CREB3L1 CREBBP CREM CTBP1 CTCF CTCFL DACH1 E2F1 E2F4 E2F6 E2F7 E2F8 E4F1 ELF1 ELF4 ELK1 ELK4 EP300 ETS1 ETV4 ETV6 EZH2 FOS FOSL2 FOXA1 FOXA2 FOXK2 FOXM1 FOXP1 GABPA GABPB1 GATA4 GMEB1 GTF2B HCFC1 HDAC1 HDAC2 HDAC3 HDAC6 HES1 HMGN3 HNF1A HNF4A HNF4G IRF2 IRF3 JUN KDM1A KDM5B LEF1 MAFF MAFK MEF2A MGA MITF MNT MYBL2 MYC NEUROD1 NFATC3 NFE2L2 NFIC NFXL1 NR0B1 NR2C1 NR2C2 NR2F2 NR2F6 NR3C1 PHB2 PKNOX1 POU5F1 PRDM1 RB1 REST RFX5 RNF2 RUNX1 RXRA SIN3A SIX5 SMARCA4 SMARCB1 SOX13 SOX6 SP1 SP2 SPI1 SREBF1 SREBF2 STAT3 TAF1 TAF7 TARDBP TBP TBX3 TCF7 TCF7L2 TEAD4 THAP1 THRA TRIM28 USF1 USF2 YBX1 YBX3 ZBTB33 ZBTB7A ZC3H11A ZEB1 ZHX1 ZHX2 ZKSCAN1 ZNF207 ZNF24 ZNF639 ZSCAN29 ZZZ3

Column: 13058_2024_1855_MOESM4_ESM.xlsx-TFs_with_Genes_essential_sig-Symbol
Genes (244): AAMP AARS1 ACO2 AHCY ALDOA ALG1 AP2S1 ATP1A1 ATP2A2 ATP5F1A ATP5F1B ATP5F1C ATP5F1D ATP5ME ATP5MF ATP5MG ATP5PB ATP6AP1 ATP6AP2 ATP6V0B ATP6V0C ATP6V0D1 ATP6V1F BANF1 BUD23 CCDC86 CCT5 CCT7 CDC123 CHCHD1 CHCHD2 CHMP2A CIAO1 CIAO2B CNIH4 COASY COPE COPG1 COPS3 COPS6 COPZ1 COX17 COX5A COX5B COX6A1 COX6B1 COX7B COX7C CSNK2B CYC1 CYCS DAD1 DDB1 DDOST DEXI DNAJA3 DSN1 DTYMK DYNLL1 EAF1 EIF1 EIF3I EIF4G1 EIF5 EIF5A EIF6 ELOB ELOC ERBB2 ERBB3 EXOSC4 FARSA FDPS FIS1 GAPDH GET3 GFER GFM1 GGT1 GINS2 GLE1 GLRX5 GPKOW GRPEL1 GUK1 H2AC11 H2BC11 HAMP HMGCR HSD17B10 HSP90B1 HSPA5 HSPA9 HSPD1 HSPE1 HYOU1 IMP4 INHBE INTS5 IPO13 KEAP1 KRT18 LAMTOR2 LONP1 LSM4 MBTPS2 MCRS1 MED29 MED8 MFN2 MOCS3 MRPL10 MRPL12 MRPL17 MRPL34 MRPL39 MRPL41 MRPL53 MRPL57 MRPS11 MRPS18A MRPS23 MRPS34 MST1 MT1E MTHFD1 MVD MVK NAPA NCBP2 NDUFA11 NDUFA6 NDUFA8 NDUFAB1 NDUFB10 NDUFB3 NDUFB4 NDUFB9 NDUFC2 NDUFS5 NDUFS8 NELFE NFS1 NSMCE1 NUS1 OGDH PCBP1 PDRG1 PELO PES1 PGAM1 PGD PGK1 PHB1 PMPCA POLR2E POLR2I POLR2L POLR3K POP7 PPP1CA PPP2R1A PPP4C PREB PRELID1 PRORP PRPF31 PRPF4 PRPF6 PSMA2 PSMA3 PSMA5 PSMB1 PSMB3 PSMB4 PSMB5 PSMB6 PSMC3 PSMC4 PSMD13 PSMD2 PSMD3 PSMD4 PSMD7 PSMD8 PTPA RAB1B RAE1 RANGAP1 RFK ROMO1 RPA3 RPN1 RPN2 RPS2 RRP7A RTCB RUVBL2 SAMM50 SCAP SCD SDHB SEC61A1 SF3B5 SLC25A3 SLC35B1 SLC3A2 SLC7A5 SNF8 SNRNP25 SNRPC SOD1 SOWAHC SPCS2 SRP14 SRPRA SRPRB SUPT4H1 SURF6 SYVN1 TBCB TBCC TFRC THAP11 THOC3 TIMM10 TKT TMED10 TMED2 TMEM258 TOR2A TUBB4B TXN UBE2M UBL5 UQCRC1 USP5 VPS25 VPS33A WDR5 WDR74 WDR77 WDR83 YRDC

Column: 13058_2024_1855_MOESM4_ESM.xlsx-Enriched_TFs_nonessential_sig-Transcription_Factor; 13058_2024_1855_MOESM4_ESM.xlsx-TFs_with_Genes_nonessential-TF
Genes (136): AFF1 ARID3A ARNT ATF1 ATF2 ATF3 ATF4 ATF7 BACH1 BCLAF1 BHLHE40 CBFA2T2 CBFA2T3 CEBPB CREB1 CREB3L1 CREBBP CREM CTBP1 CTCF CTCFL DACH1 E2F1 E2F4 E2F6 E2F7 E2F8 E4F1 ELF1 ELF4 ELK1 ELK4 EP300 ETS1 ETV4 ETV6 EZH2 FOS FOSL2 FOXA1 FOXA2 FOXK2 FOXM1 FOXP1 GABPA GABPB1 GATA4 GMEB1 GTF2B HCFC1 HDAC1 HDAC2 HDAC3 HDAC6 HES1 HMGN3 HNF1A HNF4A HNF4G IKZF1 IRF2 IRF3 JUN KDM1A KDM5B LEF1 MAFF MAFK MEF2A MGA MITF MNT MYBL2 MYC NEUROD1 NFATC3 NFE2L2 NFIC NFXL1 NR0B1 NR2C1 NR2C2 NR2F2 NR2F6 NR3C1 PHB2 PKNOX1 POU5F1 PRDM1 RB1 REST RFX5 RNF2 RUNX1 RXRA SETDB1 SIN3A SIX5 SMARCA4 SMARCB1 SOX13 SOX6 SP1 SP2 SPI1 SREBF1 SREBF2 STAT3 TAF1 TAF7 TARDBP TBP TBX3 TCF7 TCF7L2 TEAD4 THAP1 THRA TRIM22 TRIM28 USF1 USF2 YBX1 YBX3 ZBTB33 ZBTB7A ZC3H11A ZEB1 ZHX1 ZHX2 ZKSCAN1 ZNF207 ZNF24 ZNF639 ZSCAN29 ZZZ3

Column: 13058_2024_1855_MOESM4_ESM.xlsx-TFs_with_Genes_nonessential-Symbol
Genes (1279): A1BG ABAT ABCB6 ABCC2 ABCC6 ABCD1 ABCG5 ABCG8 ABHD16A ABHD6 ABLIM3 ABTB2 ACAA1 ACAA2 ACADL ACADM ACADS ACAT1 ACAT2 ACKR2 ACOT1 ACOT13 ACOT2 ACOT4 ACOT7 ACOX2 ACP2 ACSL5 ACSM2A ACSM5 ACTN4 ACY1 ACY3 ADAMTS17 ADCY5 ADGRG6 ADGRG7 ADH1A ADH4 ADI1 ADIPOR1 ADK ADPRS ADRA1B ADSS1 AFM AFMID AGAP1 AGFG2 AGPAT1 AGPAT2 AGPAT3 AGT AGXT AGXT2 AHSA1 AHSG AIG1 AK1 AKR1A1 AKR1B10 AKR1C4 AKR1D1 AKR7A3 AKT2 ALAD ALAS1 ALB ALDH1L1 ALDH2 ALDH3A2 ALDH4A1 ALDH5A1 ALDH6A1 ALDH8A1 ALDH9A1 ALDOB ALG12 ALG3 ALKBH7 ALPK2 AMBP AMDHD1 AMFR AMIGO1 AMN ANAPC16 ANG ANGPTL3 ANGPTL6 ANGPTL8 ANKRD39 ANKS1A ANKS4B ANO5 ANXA13 ANXA9 AOX1 AP3S2 APEH APH1A APLNR APLP2 APMAP APOA1 APOA2 APOA4 APOA5 APOC1 APOC3 APOE APOF APOH AQP3 ARF3 ARF5 ARG1 ARID3C ARL4D ARL6IP1 ARL6IP4 ARPC1A ARPC5L ARSD ART4 ARX ASB9 ASGR1 ASL ASS1 ATF5 ATG101 ATG4D ATG9A ATOH8 ATOX1 ATP1B1 ATP2A3 ATP5IF1 ATP5MJ ATP5MK ATP5PF ATP6V0E1 ATRAID AUP1 AZGP1 BAAT BAIAP2 BCAM BCAP31 BCKDHA BCKDK BCL2L10 BDH1 BHMT BHMT2 BKGD BLOC1S1 BLTP2 BLVRB BNIP3 BPHL BPNT2 BRCC3 BRI3BP BSDC1 BSG BST2 BTD C12orf57 C19orf47 C1GALT1C1 C1QC C1QTNF2 C1orf115 C2orf72 C4BPA C4BPB C5 C6 C7 C8A C8B C8G C9 CA14 CA5A CACFD1 CACNA1H CACNA2D2 CALCRL CALM3 CALR CAMKK2 CANT1 CAPN1 CAPN5 CAPNS1 CARHSP1 CASTOR1 CAT CBR1 CCDC124 CCDC167 CCDC198 CCDC28A CCDC3 CCDC68 CCL16 CD14 CD151 CD164 CD302 CD5L CD63 CD9 CDA CDC42BPB CDC50A CDH1 CDH2 CDHR2 CDHR5 CDK2AP2 CDK5 CDS2 CEACAM19 CEBPA CELF1 CERS6 CES1 CES2 CES3 CFAP221 CFH CFI CGNL1 CHP1 CHRNA4 CHST13 CIB1 CIDEB CISD2 CISD3 CLDN2 CLDN3 CLDN7 CLEC14A CLEC4G CLEC4M CLGN CLIC1 CLMN CLPP CLPTM1 CLPTM1L CLU CMBL CMTM6 CNBP CNDP2 CNFN CNIH1 CNNM2 CNPY3 COL4A2 COLEC11 COMT COMTD1 COQ9 CORO1B CORO2A COX14 COX16 COX19 COX8A CP CPD CPN1 CPN2 CPS1 CPT1A CPT2 CPTP CRAT CRB3 CREB3L3 CREG1 CRELD1 CRHBP CRIP2 CRLF1 CRYL1 CTH CTNNA3 CTSA CTSC CTSD CTSH CTSL CUTA CUX1 CUX2 CXADR CXCL17 CYB5A CYB5R1 CYB5R3 CYP1A1 CYP27A1 CYP2C18 CYP2C19 CYP2D6 CYP2E1 CYP3A43 CYP4A11 CYP4F11 CYP4F12 CYP4F2 CYP4F3 CYP4V2 CYP51A1 CYP8B1 DAO DBI DBT DCAF11 DCTPP1 DCXR DEGS1 DERA DERL1 DES DGCR2 DGCR6L DHCR24 DHCR7 DHRS13 DHRS3 DHRS4 DHTKD1 DIAPH1 DIO1 DMAC2 DMGDH DMRTA1 DNAJB2 DNAJC22 DNAJC5 DNASE1L3 DNASE2 DNPH1 DOLPP1 DPP10 DPYS DTX4 DUSP3 DYNLL2 DYSF EBP EBPL ECE1 ECH1 ECHDC3 ECHS1 ECI1 ECI2 EDEM2 EDF1 EFNA1 EGFL7 EHHADH EIF3K ELOVL1 ELOVL6 EMC6 EMP2 ENAM ENG ENO3 ENPP4 EPB41L4B EPB41L5 EPHA1 EPHX1 EPHX2 ERAL1 ERCC4 ERG28 ERGIC1 ERGIC3 ERLIN2 ERO1A ERP29 ERP44 ESAM ETFA ETFB ETFDH ETNPPL ETV2 EXOC3L1 EXOC3L4 F10 F11 F11R F13B F2 F5 F7 FABP1 FADS2 FAH FAHD1 FAM174A FAM174B FAM222A FAM234A FAM3A FAM47E-STBD1 FBXO21 FBXW5 FCER1G FCN3 FETUB FGA FGB FGF21 FGFR3 FGL1 FH FIBP FKBP2 FLOT1 FLT4 FLVCR2 FMO5 FN3KRP FNDC4 FNDC5 FOXA2 FOXA3 FOXF1 FOXRED2 FOXS1 FPR1 FSTL3 FTCD FUCA1 FUNDC2 FUOM FURIN FUT1 FUT3 FXYD1 FXYD3 FZD5 G6PC1 G6PD GADD45GIP1 GALE GAMT GANAB GAS2 GATA4 GATA6 GATM GC GCAT GCGR GCHFR GCKR GDA GDF7 GDPGP1 GET4 GFUS GGCX GGH GHITM GIPC3 GJB1 GK GLB1 GLDC GLP2R GLTP GLTPD2 GLUD1 GLUD2 GLYR1 GM2A GNA11 GNA14 GNAI1 GNAO1 GNB2 GNMT GNPTG GNS GOLT1A GON7 GOT1 GPBAR1 GPLD1 GPR107 GPR108 GPR143 GPRC5C GPT GPT2 GPX2 GRAMD4 GRHPR GRN GSR GSS GSTA4 GSTO1 GSTZ1 GUCD1 GUSB H3C10 H4C14 HAAO HABP2 HACD2 HACD3 HACL2 HADH HADHA HADHB HAGH HAL HAO2 HCCS HEBP1 HEXIM2 HGF HGFAC HGH1 HHEX HHIP HIBADH HIGD1A HINT1 HINT2 HJV HK2 HKDC1 HM13 HMGCL HMGCS2 HMOX1 HNF1A HNF1B HNF4A HOGA1 HOMER2 HPN HPR HPX HSD17B2 HSD17B4 HSD17B6 HSD17B8 HSDL2 HTATIP2 HYAL1 HYAL2 ICMT IDH1 IDH2 IDH3G IDNK IGF2BP2 IGF2R IGFBP1 IGFBP2 IGFBP7 IGSF23 IGSF8 IL17RC IL1RAP IL27 IL36RN IL6R ILRUN INHBC INPP5A INSIG1 IQSEC1 ISLR2 ISOC1 ISOC2 ITFG1 ITGA1 ITGA9 ITIH1 ITIH2 ITIH3 ITIH4 ITM2C IVD IYD JAGN1 JMJD8 JTB JUP KASH5 KAZALD1 KBTBD7 KCND3 KCTD2 KDELR1 KDELR2 KHK KIAA2013 KIF1C KIF21A KLC4 KLHDC10 KLHL4 KMO KNG1 KPNA6 KRTCAP3 L2HGDH L3MBTL2 LACTB2 LAMC3 LAMP1 LAPTM4B LBP LCLAT1 LDHD LDLR LEAP2 LENG9 LHPP LHX2 LIN37 LIN7B LINGO1 LIPA LIPC LIPG LIPH LMAN2 LMTK2 LPA LPCAT1 LPCAT3 LRATD2 LRFN1 LRG1 LRPAP1 LSR LTBP1 LY6E LYPD2 LYPD3 LYRM2 MAF1 MAGED1 MAGT1 MANEAL MANF MAP2K1 MAPK13 MAPK3 MARVELD2 MASP1 MAT1A MCCC2 MCFD2 MCOLN1 MDH1 MDH2 MEA1 METTL25B MFSD2A MGAT4B MGMT MGST2 MID1IP1 MINPP1 MKNK2 MLEC MLF2 MLIP MLXIPL MMEL1 MMP15 MMUT MOGAT2 MOGAT3 MPC1 MPC2 MPDU1 MPI MPST MRPL2 MRPL58 MRPS15 MSMO1 MSRB1 MSRB2 MT1F MTCH2 MTFP1 MTSS1 MTTP MTX1 MYCN MYDGF MYL12B MYRF MYRIP NAA38 NACC2 NADK2 NAGA NAGS NAIF1 NALF2 NANS NAPRT NAT8 NAXE NBR1 NCLN NCSTN NDFIP1 NDFIP2 NDST1 NDUFA12 NDUFA7 NDUFA9 NDUFB1 NDUFS6 NDUFV2 NECTIN2 NEU4 NGEF NHERF2 NHSL1 NIBAN2 NIPAL1 NIPAL3 NIPSNAP1 NIPSNAP3A NOS2 NOSIP NOTUM NPC1L1 NPTX1 NPTXR NR0B2 NR1H2 NR1H4 NRG3 NRM NSDHL NT5DC1 NTHL1 NUCB1 NUDT12 NUDT16L1 NUDT7 NUDT8 NXPH1 OCEL1 OCLN OGFOD3 OIT3 ONECUT2 ORAI3 ORM1 ORM2 ORMDL2 ORMDL3 OS9 OSGIN1 OSTF1 OTC P4HA1 P4HA2 P4HB PACSIN2 PACSIN3 PAFAH2 PAIP2B PANK1 PAQR9 PARD6A PARK7 PBLD PCBD1 PCCB PCDH1 PCDH12 PCK1 PCK2 PCMT1 PCSK9 PCTP PCYOX1 PCYT2 PDIA3 PDIA4 PDIA5 PDIA6 PDK2 PDXDC1 PECR PEDS1 PEF1 PEMT PEPD PERP PET100 PGCKA1 PGLYRP2 PGM1 PGRMC1 PHYH PIGS PIGT PIGU PIK3AP1 PINK1 PIPOX PKHD1 PKLR PKNOX2 PLA2G12B PLA2G2A PLA2G4D PLA2G4F PLBD2 PLEK2 PLEKHB2 PLG PLOD1 PLPBP PLPP6 PLS1 PMM1 PNKD PNPLA3 PNPLA4 PNPO POFUT1 POLD4 POMGNT1 PON1 PON3 POU6F2 PPARA PPARGC1A PPBP PPFIA3 PPFIBP2 PPIB PPIF PPP2R1B PRAP1 PRCP PRDX2 PRDX3 PRDX5 PRDX6 PRKAB2 PRKCSH PRKCZ PROC PROSER2 PROZ PRRG2 PRRG4 PRRT3 PRSS8 PRXL2A PSAT1 PSENEN PTDSS2 PTGR1 PTGS1 PTK6 PTOV1 PTPN3 PTPRF PVR PXMP2 PXMP4 PYCR2 QPRT QSOX1 QSOX2 RAB17 RAB3D RAB5IF RAB8A RABAC1 RABEPK RABL3 RAMP1 RAP1GAP RAP1GAP2 RAPGEF5 RASGEF1B RBKS RBP5 RCOR2 RDH12 REEP5 REEP6 RER1 RETSAT RFFL RGN RGS7BP RHOD RIDA RIMS3 RMDN3 RNASE4 RNF114 RNF123 RNF128 RNF167 RNF181 RNF208 RNF26 RORC RPP25 RPS6KB2 RTN3 RTN4R RTP3 RXFP1 RXRA S1PR5 SAA4 SAC3D1 SACK1G SAR1B SARAF SAT2 SC5D SCAMP2 SCAMP3 SCAMP4 SCARB1 SCTR SDC4 SDF2 SDF2L1 SDSL SEC11C SEC14L4 SEL1L SELENBP1 SELENOP SELENOS SELENOT SELENOW SEMA4G SERINC1 SERINC3 SERINC5 SERPINA1 SERPINA10 SERPINA11 SERPINA4 SERPINA5 SERPINA7 SERPINC1 SERPIND1 SERPINF2 SFXN1 SGCA SGK2 SGTA SH2D4A SH3BP5L SHBG SHH SHMT1 SHMT2 SIGLEC10 SIGLEC7 SIGLEC8 SIGMAR1 SIL1 SIRT2 SIVA1 SIX1 SIX2 SLC10A1 SLC13A3 SLC15A1 SLC16A11 SLC16A13 SLC17A1 SLC17A2 SLC17A3 SLC22A1 SLC22A13 SLC22A25 SLC22A3 SLC22A7 SLC22A9 SLC23A1 SLC25A11 SLC25A15 SLC25A18 SLC25A39 SLC25A4 SLC25A42 SLC25A47 SLC26A1 SLC27A2 SLC27A4 SLC27A5 SLC28A1 SLC29A1 SLC2A2 SLC2A8 SLC30A10 SLC31A1 SLC35A2 SLC35C1 SLC35D1 SLC35H1 SLC38A4 SLC39A1 SLC39A14 SLC39A3 SLC39A5 SLC39A9 SLC3A1 SLC41A3 SLC47A1 SLC49A4 SLC4A4 SLC50A1 SLC51A SLC5A9 SLC61A1 SLC66A2 SLC67A1 SLC67A2 SLC68A1 SLC6A13 SLC6A9 SLC7A9 SLIRP SLPI SMARCD2 SMIM14 SMIM20 SMLR1 SMPD1 SMPX SNTA1 SNTB1 SNX12 SNX8 SORD SORL1 SORT1 SOWAHB SOX6 SP6 SPAG7 SPCS1 SPINT2 SPPL2A SPR SPRYD7 SPTBN1 SPTSSA SRD5A3 SREBF2 SRPK3 SRXN1 SSR3 SSR4 ST3GAL1 ST6GAL1 STAB2 STARD10 STIM1 STIP1 STK40 STOM STOML1 STOML2 STS STT3A SUCLG2 SULT1A1 SULT1A2 SULT1E1 SURF4 SWSAP1 SYN1 SYNGR1 SYNGR2 SYNPO SYPL1 SYPL2 SYT17 TALDO1 TBC1D13 TBL1X TBL2 TBXA2R TCAF1 TCEA2 TCEA3 TCEANC TCTA TDO2 TECR TEX261 TF TFPI TGFBI TGM2 TGOLN2 TH THAP4 THEM6 TIMM17B TIMP1 TJP2 TKFC TLCD1 TLCD4 TLE1 TM2D3 TM4SF4 TM4SF5 TM6SF2 TM7SF2 TM7SF3 TM9SF1 TM9SF2 TM9SF4 TMBIM1 TMBIM6 TMED1 TMED3 TMED4 TMED7 TMED9 TMEM106B TMEM121 TMEM127 TMEM132E TMEM134 TMEM141 TMEM147 TMEM14A TMEM161A TMEM176A TMEM177 TMEM179B TMEM208 TMEM209 TMEM214 TMEM219 TMEM242 TMEM245 TMEM25 TMEM250 TMEM254 TMEM256 TMEM33 TMEM38A TMEM38B TMEM45B TMEM50A TMEM53 TMEM59 TMEM63B TMEM82 TMEM86A TMEM9 TMOD1 TMT1A TMT1B TNFAIP1 TNFRSF10D TNNT1 TOLLIP TOM1L2 TOMM34 TOR1A TOR1B TP53INP2 TPP1 TPRG1L TRAP1 TRAPPC6A TRIB3 TRIM15 TRIM25 TRUB2 TSKU TSPAN1 TSPAN13 TSPAN17 TSPAN3 TSPAN8 TSPAN9 TST TTC38 TTLL6 TTR TUSC2 TWF2 TXN2 TXNDC12 TXNDC17 TXNRD2 TYRP1 UBAC1 UBL4A UBL7 UGT1A4 UGT1A8 UGT2B17 UGT2B4 UGT3A1 UNC119B UNC45A UNC5CL UNG UPB1 UPP2 UQCC3 UQCR11 UROC1 VASN VAV2 VIL1 VIPR1 VNN1 VRK3 VSIG10 VTN WBP2 WDR83OS WSCD1 WWC1 XK XYLB YIF1A YIF1B YIPF2 YIPF3 ZBTB39 ZBTB42 ZDHHC12 ZDHHC14 ZDHHC16 ZDHHC5 ZFAND2A ZFYVE19 ZMYND19 ZNF205 ZNF296 ZNF367 ZNF653 ZSWIM7
